Paper: PMC11332640
Source: Rummagene, which extracts columns of genes from supplementary tables. Genes are given as human symbols even where the study used another organism, and not in the table's order.

Column: KEPI_19_2391602.nxml-Table_1-Symbol
Genes (12): ATP6V1E1, BUD31, ENOPH1, HDAC1, KIR2DL5A, MYL10, NR2C2, PCDH15, RAP1GAP, SAMSN1, TMEM97, UTRN
